Paper: PMC8261504 (part 88 of 183)
Source: Rummagene, which extracts columns of genes from supplementary tables. Genes are given as human symbols even where the study used another organism, and not in the table's order.

Column: ADVS-8-2101458-s006.xlsx-S_Table_8_1_TCGA-Unnamed_45
Caption: Supporting Table 8.1  Click here for additional data file
Genes (2271): AAAS, AADAC, AAMDC, AARS1, AASS, AATF, ABCA6, ABCB1, ABCB4, ABCB6, ABCC1, ABCC8, ABCD3, ABCD4, ABCG1, ABCG2, ABHD12, ABHD2, ABHD6, ABHD8, ABI3BP, ABL1, ABRACL, ACADS, ACBD3, ACE2, ACKR3, ACLY, ACSL5, ACSS1, ACTA1, ACTB, ACTG1, ACTL6A, ACTN1, ACTR3, ACVR1, ADAM12, ADAMTS1, ADAMTS16, ADAMTS2, ADAMTS3, ADCY1, ADCY3, ADCYAP1, ADGRG6, ADH1A, ADH1B, ADH1C, ADORA1, ADORA2B, ADPRM, ADRB2, ADRB3, ADRM1, AGL, AGMAT, AGO2, AGT, AGTR1, AHCTF1, AHI1, AHNAK, AHNAK2, AIF1L, AK3, AKAP12, AKAP13, AKR1A1, AKR1B1, AKT1, AKT2, AKT3, ALAD, ALCAM, ALDH1B1, ALDH6A1, ALDH7A1, ALDOA, ALDOC, ALKBH1, ALPK2, ALYREF, AMFR, AMOT, AMPD2, ANAPC13, ANK2, ANK3, ANKRD10, ANKRD2, ANKRD36, ANKS1A, ANO8, ANP32A, ANP32B, ANXA1, ANXA3, AOAH, AOX1, AP1B1, AP1G1, AP2B1, AP2M1, AP2S1, APCS, APOA2, APOC2, APOC3, APOE, APP, AQP6, AQP7, ARC, AREG, ARFIP2, ARG2, ARHGAP11A, ARHGAP15, ARHGAP24, ARHGAP29, ARHGAP5, ARHGEF16, ARHGEF2, ARHGEF26, ARHGEF5, ARHGEF6, ARHGEF7, ARID1A, ARID5A, ARL14, ARL2BP, ARL4A, ARL4C, ARNT2, ARPC1A, ARPC2, ARPC5, ARSB, ARSH, ART3, ASAH1, ASAH2B, ASCC2, ASCC3, ASF1A, ASF1B, ASH1L, ASNS, ASPM, ASZ1, ATAD2, ATF3, ATG5, ATOH7, ATOSA, ATP10A, ATP13A3, ATP1A2, ATP2A2, ATP5MC1, ATP5MC2, ATP5ME, ATP5MJ, ATP6V0D2, ATP6V0E1, ATP6V1E1, ATP6V1E2, ATP6V1H, ATR, ATRX, AURKB, AXIN2, B3GAT1, B3GNT2, B3GNT6, B4GALT1, B4GALT6, BABAM2, BAD, BAG6, BAIAP2, BAMBI, BARD1, BATF2, BAX, BBS9, BBX, BCAS3, BCCIP, BCKDHB, BCL11A, BCL11B, BCL2, BCL2A1, BCL2L11, BCL2L14, BCL7A, BDH2, BFSP2, BHLHE40, BIN3, BIRC2, BIRC5, BKGD, BLOC1S1, BMF, BMP2, BMP4, BNIP3, BOK, BOP1, BPGM, BRCA2, BRD4, BRIP1, BRWD3, BSG, BST2, BTBD9, BTG1, BTK, BUB1B, BUB3, C10orf88, C16orf90, C19orf53, C1GALT1C1, C1QB, C1QBP, C1orf87, C3, C3AR1, C7, C8A, C8B, CA12, CA3, CACHD1, CACNA1D, CACNB1, CACNB2, CACUL1, CACYBP, CADM1, CADM2, CAGE1, CALCRL, CALM2, CALR, CAMK2B, CAMK4, CAMKK2, CAMP, CAMSAP3, CANX, CAPN1, CAPN15, CAPN2, CAPN3, CAPN6, CAPN7, CARM1, CASK, CASP1, CASP2, CASP3, CASP6, CASP7, CAT, CAV1, CAV2, CAVIN1, CBLN2, CBR3, CBX5, CBX8, CCDC126, CCDC141, CCDC150, CCDC185, CCDC68, CCDC90B, CCDC9B, CCHCR1, CCL1, CCL21, CCL28, CCL3, CCL4, CCL7, CCL8, CCN1, CCNA1, CCNA2, CCNB1, CCNB2, CCND1, CCND2, CCNE1, CCNH, CCNL1, CCNT1, CCPG1, CCR5, CCR6, CCR8, CCT2, CD1A, CD209, CD2AP, CD34, CD38, CD3E, CD40LG, CD47, CD55, CD58, CD59, CD6, CD63, CD72, CD80, CD81, CD82, CD83, CD86, CDC14B, CDC16, CDC20, CDC25A, CDC25C, CDC42, CDC6, CDCA3, CDCA7, CDH1, CDH6, CDIP1, CDIPT, CDK14, CDK19, CDKL1, CDKN1A, CDKN2A, CEACAM6, CEBPA, CEBPG, CELSR1, CENPF, CENPU, CEP104, CEP112, CEP43, CER1, CFB, CFD, CFH, CFL1, CFL2, CGREF1, CH25H, CHERP, CHIT1, CHMP4C, CHP2, CHPT1, CHRDL1, CHRND, CHST11, CHST2, CHUK, CIAPIN1, CIC, CIRBP, CISH, CITED2, CITED4, CKMT2, CKS2, CLDN14, CLDN18, CLEC10A, CLSTN2, CLTA, CLU, CMIP, CMTM3, CMTM7, CNBP, CNKSR1, CNN1, CNN3, CNOT2, CNOT6, CNOT6L, CNR1, CNTN1, CNTRL, COCH, COL11A1, COL13A1, COL16A1, COL18A1, COL1A1, COL1A2, COL25A1, COL2A1, COL3A1, COL4A1, COL4A2, COL4A5, COL4A6, COL5A1, COL5A2, COL6A1, COL6A2, COL9A3, COMT, COPS5, COQ10B, CORO1A, COX6C, COX7B, COX7C, CPA3, CPEB1, CPOX, CPS1, CPSF1, CPSF7, CRABP2, CRB3, CREB1, CREB3L1, CREBBP, CRELD1, CREM, CRHBP, CRIP2, CRISPLD2, CRK, CRYBA1, CRYGA, CSF1, CSF1R, CSF2RB, CSNK1A1, CSNK2A1, CSTF3, CTBP1, CTDSPL, CTH, CTNNA1, CTNND2, CTPS1, CTSB, CTSC, CTSK, CTSL, CTSS, CTTN, CUL2, CUL3, CUL4B, CXCL1, CXCL11, CXCL12, CXCL3, CXCL8, CXCR3, CXCR4, CXXC5, CYB561, CYB5A, CYB5R3, CYLD, CYP19A1, CYP2A6, CYP2C19, CYP2D6, CYP4X1, CYP7A1, DAAM2, DAB2, DAB2IP, DAO, DAP3, DAPK1, DAPK3, DBI, DCC, DCHS1, DCLRE1C, DCST2, DDAH1, DDB1, DDB2, DDIAS, DDIT4L, DDR1, DDR2, DDX1, DDX24, DDX3Y, DDX6, DDX60L, DECR1, DEDD2, DEF8, DEFB106B, DEFB130A, DENND2C, DENND5B, DEPP1, DEPTOR, DFFA, DGCR6, DGKA, DGKD, DGKG, DGKH, DGKQ, DHFR, DHODH, DHRS2, DHRS3, DHX15, DHX36, DHX38, DIP2A, DKK1, DKK4, DMAC2L, DMBT1, DMXL2, DNAH3, DNAJB2, DNAJB6, DNAJC1, DNAJC12, DNAJC3, DNAJC30, DNAJC8, DNASE1, DNM1, DNMT1, DNMT3B, DOCK2, DOCK7, DOK2, DPP10, DPP7, DPPA4, DPYD, DRC10, DRD2, DSC2, DSCAM, DSE, DSG1, DSTN, DTD1, DTL, DTWD1, DTX1, DUSP1, DUSP14, DUSP4, DUSP6, DUSP7, DVL1, DYNC1LI2, E2F1, E2F3, E2F8, ECE1, ECE2, ECHDC1, ECM1, ECT2, EDA2R, EDDM3A, EDN2, EED, EEF1AKMT3, EEF2, EFCAB14, EFNA5, EGF, EGFR, EGLN1, EGR1, EGR2, EHD1, EHD3, EHHADH, EIF2AK3, EIF2B1, EIF2S3, EIF3B, EIF4A1, EIF4A3, EIF4E, EIF4G2, EIF5, EIF5A2, ELAPOR1, ELAVL3, ELF1, ELK1, ELMO1, ELMO2, ELOA, ELOVL6, EMB, EMD, EMP3, ENAH, ENC1, ENO2, ENO3, ENTPD1, EPAS1, EPB41, EPC2, EPCAM, EPHA1, EPHA4, EPHA7, EPHB2, EPHB4, EPOR, EPS15, ERCC6L, EREG, ERG, ERO1A, ESM1, ESPL1, ESRRA, ETF1, ETFA, ETS1, ETV4, ETV5, EVA1C, EVI2A, EVL, EXD2, EXOC4, EXOSC3, EXOSC4, EYA1, F11, F13A1, F2RL1, F2RL3, FADS1, FADS3, FAH, FAIM, FAM161A, FANCA, FANCI, FARP1, FARSA, FASLG, FAT3, FAT4, FAU, FBL, FBN1, FBP2, FBXO2, FBXO5, FBXW11, FBXW7, FBXW8, FCER1A, FCGRT, FCN1, FCRLA, FDXR, FEN1, FERMT2, FFAR3, FGD6, FGF4, FGF7, FGF8, FGF9, FGFR1, FGL2, FILIP1L, FKBP3, FKBP4, FLNB, FLNC, FLT3, FLT4, FMR1NB, FNBP1L, FNBP4, FOS, FOSL1, FOSL2, FOXA1, FOXD4L4, FOXO1, FOXO4, FOXQ1, FPR3, FRA10AC1, FRAT1, FRMD4B, FRMPD4, FSCN1, FSCN2, FST, FTH1, FTSJ1, FURIN, FXYD3, FYN, FZD2, FZD6, G6PD, GAA, GAB1, GAB2, GABPB1, GABRD, GAD2, GADD45A, GALNT13, GALNT15, GALNT4, GALNT6, GALR1, GALT, GAP43, GAPDH, GART, GAS2, GAS2L1, GATA1, GATA3, GATA4, GATM, GBA2, GBP1, GBP2, GCH1, GCLM, GDI2, GFPT2, GFRA1, GGCX, GGH, GGT7, GH1, GHR, GHSR, GINS1, GIP, GIT1, GJB3, GJE1, GLCCI1, GLCE, GLG1, GLIPR1, GLUL, GMEB1, GMPS, GNA11, GNA15, GNAS, GNB1, GNB2, GNG10, GNG2, GNG3, GNG7, GNG8, GNGT2, GOLGA2, GOLGA4, GOLPH3L, GORASP1, GPAA1, GPAM, GPATCH2L, GPATCH8, GPC3, GPD1, GPD2, GPI, GPKOW, GPM6B, GPR137B, GPR148, GPR161, GPR84, GPRC5D, GPX2, GPX7, GRB10, GRB2, GREB1, GREM1, GREM2, GRIA2, GRIN2A, GRK2, GSK3B, GSN, GSPT1, GSR, GSTA1, GSTA4, GSTM2, GSTM5, GSTT1, GTF2A1L, GTF2E1, GTF2F2, GTF2H2, GTF2H4, GTF3C2, GTF3C5, GTSE1, GZMB, H1-10, H2AC18, H2AC19, H2AX, H2BC1, H2BC15, H2BC21, H2BC3, H3C14, H6PD, HACD3, HACL2, HADH, HAPLN1, HAS1, HAS2, HAX1, HBE1, HCK, HCLS1, HDAC1, HDAC3, HDAC5, HDC, HEBP1, HERC6, HERPUD1, HESX1, HGS, HIBCH, HIF1AN, HILPDA, HJURP, HLA-A, HLA-C, HLA-DOA, HLA-DOB, HLA-DQA1, HLA-DRA, HLA-DRB3, HLA-G, HMGA2, HMGB2, HMGCR, HMGCS2, HMGN1, HMOX1, HNF1B, HNRNPA1, HNRNPA3, HNRNPAB, HNRNPM, HNRNPR, HOMER2, HOMER3, HOXA2, HOXA4, HOXB7, HOXD13, HPCA, HPCAL1, HRAS, HS3ST2, HSD17B11, HSD17B2, HSPA1A, HSPA1L, HSPA2, HSPA5, HSPB8, HSPD1, HTR1B, HTR4, HTRA1, HTRA3, HYCC1, IARS1, ICAM1, ICAM4, ID1, ID2, ID4, IDH1, IDH3A, IDH3B, IER2, IER3, IFI16, IFI27, IFI27L2, IFI35, IFI44, IFI6, IFIT2, IFIT3, IFITM1, IFITM3, IFNA16, IFNA6, IFNAR2, IFNG, IGDCC4, IGF1, IGF2, IGF2BP1, IGFBP1, IGFBP2, IGFBP4, IGFBP6, IGLL1, IGSF6, IKBKB, IKBKE, IKBKG, IKZF1, IL11, IL12B, IL13RA1, IL13RA2, IL15, IL15RA, IL1A, IL1B, IL1R1, IL21, IL23A, IL27RA, IL2RB, IL33R, IL4, IL4R, ILF3, ILRUN, ING3, INHBA, INMT, INPP5A, INPP5F, INPP5J, INS, INSL6, INTS6, IPO7, IPO8, IQGAP1, IQGAP3, IRF1, IRF5, IRF6, IRF7, IRF8, IRF9, IRS1, ISCA1, ISG15, ISG20L2, ISL1, ITGA2B, ITGA3, ITGA4, ITGA5, ITGAM, ITGAV, ITGB1, ITGB2, ITGB3, ITGB3BP, ITGB5, ITGB7, ITIH2, ITM2A, ITPR2, ITPR3, ITSN1, JAK2, JAK3, JAM2, JOSD1, JRK, JTB, JUN, JUNB, JUP, KARS1, KAZALD1, KCNA3, KCNH1, KCNJ9, KCNK13, KCNMB1, KCNN4, KCNQ1, KCNQ2, KCTD12, KDM3A, KDR, KHDC4, KHSRP, KIAA0232, KIAA0513, KIF11, KIF18B, KIF1B, KIF1C, KIF20A, KIFAP3, KIR3DL1, KLF1, KLF10, KLF2, KLF4, KLF5, KLF6, KLF7, KLHDC3, KLHDC4, KLHL20, KLK10, KLRD1, KLRK1, KMO, KMT5A, KNG1, KPNA2, KPNA4, KPNB1, KRAS, KRT1, KRT16, KRT17, KRT19, KRT5, KRT8, KYNU, LACTB, LAG3, LAGE3, LAIR1, LAMB1, LAMB3, LAMC1, LAMC2, LAMP3, LARP4, LCMT2, LCN2, LDHB, LEFTY1, LFNG, LGALS2, LGI2, LHFPL2, LHX5, LILRB3, LIN28B, LIN54, LIN7C, LIPG, LITAF, LMNA, LMO2, LMO4, LMOD3, LOXL1, LPA, LPAR1, LPGAT1, LPL, LPO, LPP, LPXN, LRFN1, LRRC1, LRRC15, LRRC31, LRRCC1, LRRN3, LSM1, LSM4, LST1, LTB, LTBP1, LTBP4, LTBR, LTK, LUM, LYPD6B, M6PR, MACROD1, MACROH2A1, MAD1L1, MAF, MAFB, MAFF, MAFK, MAG, MAGEA10, MAGEA4, MAGED2, MALL, MAMDC2, MAML1, MAMLD1, MAN1A1, MAN2A1, MAN2C1, MANEA, MANSC1, MAP1B, MAP2K1, MAP2K2, MAP2K3, MAP3K1, MAP3K12, MAP3K13, MAP3K20, MAP3K5, MAP3K7, MAP3K9, MAP4K3, MAP7D2, MAPK1, MAPK10, MAPK13, MAPK14, MAPK3, MAPK8, MAPK9, MAPKAPK2, MAPT, MARCKS, MAT2B, MAX, MBD3, MBD4, MBNL2, MCF2, MCM10, MCM3, MCM5, MCM8, MCTP1, MDFI, MDGA2, MDK, MDM2, MDN1, MECOM, MED1, MED4, MEF2D, MEGF10, MELK, MESD, MEST, MET, METTL13, METTL6, MFAP2, MFAP3L, MFAP4, MFGE8, MGAT4A, MGP, MGST1, MIA2, MICA, MICALL2, MIF4GD, MIIP, MILR1, MKNK2, MLC1, MLF2, MLST8, MLXIP, MLYCD, MMD, MMP12, MMP2, MMP24, MMP3, MMP9, MN1, MNAT1, MNX1, MOAP1, MOCOS, MORN5, MPEG1, MPHOSPH9, MPP2, MPPED2, MR1, MRE11, MRNIP, MRPL3, MRPL33, MRPL9, MRPS25, MRPS28, MS4A1, MS4A6A, MSH2, MSH4, MSMO1, MSRA, MT-ND4L, MT1B, MTA1, MTFMT, MTFP1, MTMR2, MTMR3, MTMR9, MTOR, MTREX, MTSS1, MTX2, MUC1, MUC6, MX1, MXD1, MYB, MYBL2, MYC, MYCT1, MYEF2, MYH2, MYH9, MYLK, MYNN, MYO1B, MYO7A, N4BP1, N4BP3, NAA15, NAGLU, NAP1L5, NARF, NASP, NAV1, NAV3, NCALD, NCAM2, NCAPG, NCAPH, NCBP2, NCF1, NCK1, NCOA1, NCOA2, NCOR1, NDC80, NDN, NDRG1, NDRG2, NDUFA12, NDUFA2, NDUFA6, NDUFA7, NDUFA9, NDUFB5, NEDD4, NENF, NET1, NEURL1, NEURL3, NFAT5, NFATC1, NFATC3, NFIA, NFIB, NFKB1, NFKB2, NFKBIA, NFKBIB, NFKBIE, NHP2, NHSL3, NIFK, NINJ1, NIPA2, NLRP1, NLRP2, NME3, NMI, NMRAL1, NMT2, NNMT, NOD2, NOL12, NOLC1, NOP14, NOP53, NOS3, NOTCH2, NPC2, NPPA, NPR1, NPR3, NPTX2, NPY, NPY2R, NQO1, NR2C2AP, NR4A1, NR4A2, NR4A3, NRAS, NREP, NRGN, NRP1, NRP2, NSA2, NSG2, NSRP1, NSUN2, NT5E, NTHL1, NTM, NTN1, NTRK3, NTS, NUAK2, NUDCD2, NUMB, NUMBL, NUP153, NUP205, NUP85, NUP93, NUPR1, NUSAP1, NVL, OASL, OGDHL, OGT, OLIG3, OR1I1, OR5P3, OR5V1, ORC5, OSER1, P2RY14, PABPC1, PADI2, PADI3, PAFAH1B1, PAH, PAICS, PALLD, PAM, PAMR1, PAPPA, PAQR4, PARG, PARP1, PARVB, PAWR, PBK, PBX2, PBX3, PBXIP1, PC, PCBP2, PCDH18, PCDH20, PCDH7, PCDH9, PCDHB15, PCDHB8, PCIF1, PCK2, PCLAF, PCNA, PCNT, PCOLCE, PCOLCE2, PCSK5, PCYT2, PDAP1, PDE12, PDE2A, PDE3B, PDGFB, PDGFC, PDGFRL, PDLIM5, PDLIM7, PDP1, PDPK1, PDXP, PDZK1, PEA15, PEDS1, PEG10, PEG3, PELI1, PELI2, PELO, PEMT, PERP, PFKFB3, PFKM, PFN1, PGAP4, PGBD5, PGF, PGLYRP1, PGM2L1, PGRMC1, PGS1, PHF19, PHGDH, PHKB, PHLDA1, PHLDA3, PHOSPHO1, PHYKPL, PIAS1, PIAS3, PIAS4, PIDD1, PIK3C2A, PIK3CA, PIK3CB, PIK3CG, PIK3R1, PIK3R3, PIK3R4, PIK3R5, PIK3R6, PIM1, PIN4, PIP5K1B, PIPOX, PISD, PITHD1, PITPNB, PITX2, PKIG, PKP1, PLA2G2D, PLA2G4A, PLA2G5, PLAAT3, PLAAT4, PLAGL1, PLAU, PLAUR, PLCB3, PLCG1, PLCXD3, PLD1, PLEK, PLEKHG2, PLK1, PLP2, PLPP1, PLPP2, PLPP3, PLSCR2, PLTP, PLXNA1, PMAIP1, PMEL, PMEPA1, PMF1, PMM2, PNLIPRP1, PNLIPRP2, PNP, PNPT1, POFUT1, POGZ, POLD2, POLE2, POLG2, POLM, POLR1B, POLR1F, POLR2D, POLR2H, POLR2I, POLR2J, POLR2K, POLR3G, POMC, POSTN, POU4F2, POU5F1, PPARD, PPFIA1, PPFIA4, PPL, PPM1D, PPM1F, PPP1CA, PPP1R13L, PPP1R14B, PPP1R16B, PPP2CA, PPP2R2A, PPP2R5A, PPP2R5D, PPP3CA, PRCC, PRDM6, PRF1, PRG2, PRG4, PRIM1, PRKAA1, PRKAB1, PRKACB, PRKACG, PRKAG2, PRKAR1A, PRKAR1B, PRKAR2B, PRKD2, PRKX, PRL, PRM2, PRMT1, PRNP, PRODH, PRODH2, PROKR1, PROM1, PROX1, PRPF6, PRPS1, PRPS2, PRR7, PRRX1, PRSS23, PRSS8, PRUNE2, PSAT1, PSEN1, PSG6, PSIP1, PSMA1, PSMA4, PSMA8, PSMB2, PSMB4, PSMB5, PSMB8, PSMB9, PSMC1, PSMC2, PSMC3, PSMC4, PSMC5, PSMC6, PSMD1, PSMD2, PSMD3, PSMD4, PSPH, PSTPIP2, PTAFR, PTBP1, PTGDS, PTGER4, PTGES, PTGES3, PTGFRN, PTGR1, PTGS2, PTMA, PTN, PTOV1, PTP4A1, PTPN11, PTPN21, PTPN22, PTPN6, PTPRF, PTPRJ, PTPRM, PTTG1, PVALB, PYGO2, QPCT, QSOX1, RAB11A, RAB23, RAB26, RAB27A, RAB29, RAB34, RAB3GAP1, RAB6B, RAB7A, RABEP1, RABGAP1, RABGGTB, RAC1, RACGAP1, RACK1, RAD51, RAD51AP1, RAD54L2, RAF1, RAG1, RALA, RALY, RAN, RANBP1, RANGAP1, RAP1A, RAPGEF2, RARB, RARRES1, RARRES2, RASAL1, RASGRF2, RASGRP1, RASGRP3, RASSF2, RASSF4, RAX, RB1, RBBP9, RBFOX3, RBM33, RBM39, RBM4, RBM4B, RBMS1, RBPJ, RBPMS, RCC2, RCHY1, RECQL4, REEP5, REEP6, REG1A, RELA, RELB, RET, REXO2, RFC1, RFC3, RFT1, RFX7, RGL2, RGMA, RGMB, RGS1, RGS16, RGS19, RGS7BP, RHOA, RHOB, RHOD, RICTOR, RILPL2, RIMKLA, RIMS2, RIOX2, RIPK2, RLIM, RLN3, RNASE1, RNASE2, RNASE4, RND2, RNF114, RNF115, RNF125, RNF138, RNF14, RNF144A, RNF166, RNF167, RNF17, RNF180, RNF216, RNH1, RNPEP, ROBO1, ROBO4, ROCK1, ROM1, RORA, RPA1, RPA3, RPE, RPGRIP1, RPIA, RPL13, RPL13A, RPL17, RPL28, RPL29, RPL3, RPL31, RPL4, RPL41, RPL6, RPL7A, RPP30, RPS15, RPS20, RPS23, RPS6, RPS6KA3, RPS6KB2, RPS8, RPTOR, RRAGD, RRM1, RRP1B, RSAD2, RSPH9, RSRC1, RTN2, RTP4, RTTN, RXFP1, RYBP, RYR2, S100A4, S100A6, S100A8, S1PR1, SAMD9L, SAMHD1, SAT1, SBNO2, SBSPON, SCAND1, SCARA3, SCARB1, SCFD2, SCG2, SCG5, SCHIP1, SCML1, SCN9A, SCNN1B, SCUBE2, SDCBP, SDF2L1, SDHB, SEC23A, SEC23B, SEC23IP, SEC31A, SEC61B, SEC62, SEC63, SEL1L, SELENOP, SEMA4D, SERP1, SERPINA1, SERPINA3, SERPINB13, SERPINB2, SERPINE1, SERPINH1, SESN2, SFI1, SFN, SFPQ, SFRP1, SFRP4, SFXN4, SGCB, SGK2, SGMS2, SH3BGR, SH3BGRL2, SH3BGRL3, SH3KBP1, SH3PXD2A, SHC1, SHC3, SHC4, SHCBP1, SIGLEC1, SIGMAR1, SIN3A, SINHCAF, SIPA1, SIRT1, SKP2, SLAMF1, SLAMF7, SLC10A2, SLC11A2, SLC12A2, SLC16A1, SLC16A14, SLC16A3, SLC1A2, SLC1A4, SLC1A5, SLC20A1, SLC20A2, SLC22A23, SLC22A5, SLC24A3, SLC25A10, SLC25A36, SLC25A5, SLC28A1, SLC2A3, SLC2A4, SLC30A1, SLC30A7, SLC32A1, SLC35F2, SLC35G1, SLC37A2, SLC38A1, SLC38A2, SLC39A4, SLC39A7, SLC39A8, SLC44A3, SLC4A3, SLC4A5, SLC5A6, SLC66A3, SLC67A1, SLC6A15, SLC6A19, SLC7A1, SLC7A6, SLC7A9, SLC8A1, SLC9A2, SLC9A7, SLIT2, SLIT3, SLPI, SLX1B, SMAD1, SMAD3, SMAD4, SMAD6, SMAP2, SMARCA4, SMC2, SMC3, SMC4, SMG1, SMG6, SMO, SMOC1, SMOC2, SMPDL3A, SMURF1, SMURF2, SNCA, SNN, SNRNP27, SNRNP70, SNRPA1, SNRPB2, SNRPD3, SNRPE, SNX1, SNX10, SNX5, SNX6, SOAT1, SOD2, SORL1, SORT1, SOS1, SOX1, SOX10, SOX18, SOX21, SOX4, SP110, SPATA13, SPDEF, SPECC1, SPEF1, SPEG, SPICE1, SPINT2, SPIRE2, SPOCK2, SPOCK3, SPRR1A, SPRY3, SPRYD3, SPTAN1, SPTSSA, SQOR, SQSTM1, SRC, SRD5A2, SRF, SRGAP2C, SRI, SRM, SRPRA, SRPRB, SRPX, SRRT, SRSF2, SRSF3, SRSF6, SRSF7, SRXN1, SRY, SSBP3, SSNA1, SSR1, SSR3, SSTR2, ST6GAL1, ST6GALNAC2, STAG2, STAP2, STAT1, STAT2, STAT5A, STAT5B, STBD1, STC1, STC2, STEAP3, STIL, STIP1, STK38L, STUB1, STX11, STX4, SUB1, SUCLG2, SULF1, SULF2, SULT2A1, SULT2B1, SULT4A1, SUMO1, SUN2, SUPT5H, SUSD4, SV2A, SVEP1, SYK, SYN2, SYNE2, SYNJ2, SYT1, SYT12, SYT6, SZT2, TAB1, TACC2, TAF1, TAF10, TAF15, TAF1D, TAF2, TAF6, TAF9B, TAGLN, TANC2, TAOK1, TAOK3, TAP1, TARS2, TAS1R3, TAT, TAX1BP3, TBC1D16, TBCB, TBCE, TBK1, TBL1X, TBX20, TCAF1, TCEAL9, TCEANC2, TCF7, TCF7L2, TCFL5, TCP11L1, TDRD1, TDRP, TEAD1, TECPR1, TECPR2, TEKT2, TF, TFAM, TFAP2C, TFF3, TFPI, TFPI2, TFRC, TGFB1, TGFB2, TGFBI, TGFBR1, TGFBR2, TGIF1, TGM1, TGM2, THBD, THBS1, THBS2, THOC2, THRB, THUMPD3, TIAM1, TIAM2, TIMM22, TIMM29, TIMM50, TIMP1, TIMP4, TIPARP, TLE4, TLE6, TLN1, TLR2, TLR3, TLR4, TLX1, TM4SF1, TM4SF4, TMEM116, TMEM123, TMEM125, TMEM167B, TMEM201, TMEM245, TMEM41B, TMEM45B, TMEM59L, TMEM62, TMEM63A, TMPO, TMSB10, TMSB4X, TMT1A, TNF, TNFAIP3, TNFRSF12A, TNFRSF18, TNFRSF1B, TNFRSF21, TNFRSF8, TNFSF10, TNFSF13, TNFSF13B, TNIP1, TNK2, TNNC1, TNNI2, TNP1, TNPO1, TNPO3, TOB2, TOM1L2, TONSL, TOP2A, TOP2B, TOP3B, TP53, TP53BP1, TP53INP1, TP63, TP73, TPD52L2, TPM1, TPM2, TPM3, TPX2, TRABD2A, TRAF6, TRAM1, TRAM2, TRAP1, TRH, TRIB1, TRIM14, TRIM16, TRIM2, TRIM26, TRIM8, TRIOBP, TRIP11, TRIQK, TRNP1, TRPC5, TRPS1, TSC22D1, TSC22D2, TSKU, TSPAN33, TSPAN5, TSPAN7, TSPAN8, TSPYL5, TST, TTC7A, TTC7B, TTLL7, TUBA1B, TUBA3D, TUBB, TUBGCP2, TWSG1, TXNDC17, TYRO3, TYW2, UBA1, UBA52, UBALD1, UBB, UBE2A, UBE2B, UBE2C, UBE2F, UBE3C, UBE4A, UBLCP1, UBR2, UCHL1, UCHL3, UCHL5, UCP2, UFM1, UGT1A1, UGT1A10, UGT1A3, UGT1A4, UGT1A5, UGT2B28, UGT2B4, ULK4, UNC119, UNC5B, UNC5D, UNG, UPF3B, UPK3B, USF1, USP1, USP19, USP34, USP43, USP46, USP8, UTF1, VAC14, VAMP5, VAPA, VASP, VCAM1, VCAN, VCP, VDAC1, VEGFA, VEGFC, VEZT, VGLL4, VIPAS39, VIPR1, VKORC1, VLDLR, VRK1, VSIG10L, WDR26, WDR76, WFDC12, WHRN, WNT10A, WNT7B, WRN, WRNIP1, WSB2, WWC1, XCL1, XIAP, XK, XKR4, XRCC2, XRCC6, XYLT2, YES1, YME1L1, YPEL3, YPEL5, YWHAB, YWHAE, YWHAG, YWHAZ, YY1, ZBED4, ZBTB16, ZBTB18, ZC2HC1C, ZEB2, ZFAND6, ZFP36, ZMIZ1, ZMPSTE24, ZMYND8, ZNF143, ZNF146, ZNF148, ZNF217, ZNF22, ZNF264, ZNF280D, ZNF3, ZNF304, ZNF331, ZNF385A, ZNF385B, ZNF444, ZNF496, ZNF564, ZNF593, ZNF630, ZNF780A, ZNF804A, ZNF91, ZP1, ZSCAN18
